Gene lists read by software from the paper's tables and supplementary files (Rummagene). Names were converted to human gene symbols, whatever the organism studied; row order is not kept.

Genes (9): ALPL SYP NANOG SOX2 MCTP1 FYN ENO2 KLK3 AR
Column: mmc1.docx-2-Primary_antibody

Paper: PMC12621465
